Paper: PMC12863132
Source: Rummagene, which extracts columns of genes from supplementary tables. Genes are given as human symbols even where the study used another organism, and not in the table's order.

Column: RA-016-D5RA04203H-s001.pdf-5-A11
Genes (9): C5, C3, CYRIB, C4A, C2, KRT1, KRT3, C6, C7
